Paper: PMC6826305
Source: Rummagene, which extracts columns of genes from supplementary tables. Genes are given as human symbols even where the study used another organism, and not in the table's order.

Column: Supplementary_Data2.xlsx-whole_exome_sequeincing-Unnamed_3
Caption: A α and ARHGAP35 (Rho GTPase activating protein 35), were found (Tables I and **SII**)  Supporting Data
Genes (19): ARHGAP35, CNTNAP4, DHRS12, DZIP3, HECTD3, ICA1L, KRAS, MAGEA4, MAGEB2, MED12, NT5E, PPP1R12B, PPP2R1A, RAD21, RAP1GAP2, SCUBE2, STIL, TIMM21, YLPM1

Column: Supplementary_Data2.xlsx-whole_exome_sequeincing-Unnamed_17
Caption: A α and ARHGAP35 (Rho GTPase activating protein 35), were found (Tables I and **SII**)  Supporting Data
Genes (21): ARHGAP35, CNTNAP4, DHRS12, DZIP3, HECTD3, ICA1L, KRAS, MAGEA4, MAGEB2, MED12, MORN1, NT5E, PPP1R12B, PPP2R1A, RAD21, RAP1GAP2, SCUBE2, SRSF9, STIL, TIMM21, YLPM1
